Source: Rummagene, which extracts columns of genes from supplementary tables. Genes are given as human symbols even where the study used another organism, and not in the table's order.

Genes (1598): LEPROT LGALS9B USP12 SAMD14 ADRA2A BGN TTC5 ARHGAP18 TIMM44 ABCD1 RASA1 CAPZA2 H2BC12L RPL23A MBTD1 PAIP2 TPPP3 ATP5F1D CD46 SLFN14 AURKAIP1 XCL1 RPL35 GIMAP8 SERPINF1 KDM8 MSMO1 RTN2 UBE2J2 AIFM1 MEOX1 GPX7 TBC1D15 ITGA2 H4C5 LPAR5 FKBP1A PRR11 ZNF22 MPHOSPH6 BMP6 PCTP ADCY3 ELP6 TLK1 C12orf43 PRICKLE1 LRRC8B CCR4 SHMT1 RIT1 PER1 GP1BA NDUFV1 KRT10 PIP4K2C TADA2B GIPC3 AGBL5 NDUFB7 CLIC3 BNIP1 CEBPG PEDS1 SSBP4 ZNF862 ELOB ZNF350 UBALD1 EGR3 SVIP PPP1CA APP NKG7 ARL3 MAML3 CAMTA2 ABCC4 SCRN2 SLC25A22 SMIM3 CLDN5 RHOH RAB31 PF4 EIF1AY ETV6 CCDC28B USP20 SNUPN ZNF600 ST3GAL6 SF3B6 SESTD1 SELP ENDOD1 POLR2K S100A12 HMOX2 ST7 GTPBP2 CLIP2 BATF2 ANKRD33B KLHL2 PACSIN2 ZFAND1 CDK2AP1 SLC38A12 GRB14 ZNF226 DCUN1D3 NR2C2AP TYMP DCAF13 SLC35E1 GNB5 SAYSD1 PDLIM1 ZSCAN12 PTPN22 XPR1 TNFSF4 RPS20 TTC32 ZAP70 CISH MPL TRUB1 CD160 MDFIC SLC2A3 FUT8 GMFG EHD2 SKAP2 MRFAP1 TMSB4X CD47 RNF126 LSS BASP1 ADIPOR1 CCDC9 PHTF2 KCNJ2 KIF3B ZNF780A GNAZ KIF2A GTF2IRD2B ZC3H12A YTHDC1 MEST MRPL16 PANK4 LAMTOR2 PYHIN1 ABCB10 MARK4 ZC3H12C GABBR1 PSMA4 ZBTB7B MYCT1 HLA-E ARMC3 ADAM9 DGCR8 SAXO6 XPA TMEM50A NDUFA11 ID2 MFSD1 EMC7 SHFL RPS4Y1 LAMP1 STX8 HSCB RHOBTB1 GPAA1 ARG2 KLRC3 TARS1 TSPAN32 LYPLA2 ATP6V0E1 ANKRD28 ZNF432 ITPR1 PARP16 ARHGAP10 NOB1 ACOT7 RAI14 SFMBT2 KRI1 SLAMF1 DPY19L1 NDST1 C17orf75 SDF4 DNAAF9 PDGFA HARS1 PAPOLG MPHOSPH10 DSN1 CCSAP SRSF6 TMEM164 SOD2 NAP1L5 APOC1 GUCY1A1 SELENOH NME8 HS3ST3B1 SMIM7 ZFY ORC3 TIAL1 PON2 C1D FLYWCH1 ERN1 TMEM129 MPIG6B IFITM2 LIMCH1 LUC7L2 CMC2 TEC BEX3 SAAL1 PDK1 CGAS ZNF552 NADK2 TMEM65 TNFRSF1A OR2B6 LMO4 OAT CTTN ZNF200 SLC18A2 CD226 TBCB H3C2 CYB5R1 RTN3 KLHL7 TTC19 IFFO1 MLST8 SNAP23 ZNF28 ZNF185 ZNF227 OXTR PRPF31 SNCA SBK1 RNF11 SLC9A9 VPS72 PCNX3 HLA-DMB SPARC BLOC1S2 WBP2 CNN3 IGF2BP3 PITPNM2 CDC14B GTF2E2 KLHL21 CDADC1 POLR1H DPH2 JARID2 MYBL1 ARHGAP6 PRR5L TRIQK LCN2 SSBP3 STARD3 ZXDB COX10 ZBTB34 ACTN1 MRPL14 RAB4A SLC4A2 NCK1 ZCCHC17 CST7 ITFG2 DRC2 ASAP1 PDGFC PEX16 FURIN AFAP1 ARHGAP9 PABIR2 AIF1L BTBD3 LANCL3 RPL3 CYFIP2 TMEM87B MDK JAM3 PEX6 PHF20 PYM1 SLC39A3 ATP5IF1 TOX FAM169A SMIM20 XBP1 ZNF461 HMCES THEM5 CNTLN AZI2 CCR5 H3C1 TBX21 ZDHHC18 KSR1 SRSF8 CD2 RRS1 RYBP ZFPM2 YPEL5 H2BC3 FBXO31 RIOK3 LIMS1 MYZAP LSM3 LRRK1 DERL2 BRPF1 MLLT1 TRIAP1 DAB2 UAP1 MINK1 LAMTOR1 IER2 BYSL DNAJB6 S1PR4 H2AC6 ACVR2A SLC24A3 GCA TRPC6 TMEM107 CCDC137 CISD1 RBM4B POLR3C TMEM40 MFAP3L EOMES DCTN3 RPS8 BMERB1 PGRMC1 NDUFA6 STXBP1 RFWD3 PPP1R3C PIP4P2 RRP1 EFHD2 EXO5 DUSP19 SLC25A51 ADA TGDS MMRN1 TMEM97 SIGLEC7 SLC15A4 FCRL6 SELENOO RAD51C MRGBP KLHDC10 CEP162 ESAM PNMA1 BCCIP SH3BGRL NGDN DAZAP1 FHL1 BLK IDI1 YWHAH C18orf32 GSN BCAS2 TIFA LY9 OXNAD1 MTLN AMY2B INF2 PRDX6 OSCAR CDC42EP4 CX3CR1 VWF NAP1L1 SLC24A4 TGFBR1 UQCRQ AKAP19 TRIP6 PSMC2 PRKAR1B SUCLG2 NDUFS3 DNAJC6 SEC11C SYTL3 H4C13 ZSCAN29 SUV39H2 MINDY1 SOX12 ZNF816 MRPS17 SH3TC2 LYPLAL1 KIAA1217 METTL25B ZNF75A SLCO3A1 ZNF510 REPS2 ARL4C UBE3B TPCN1 GRAP2 RNF170 SAMD3 FAHD2B RPL37A SLC25A11 SLC4A1AP CCDC43 SPIRE1 ACAT1 ENO2 CDK4 MCM9 MOB2 ZNF182 RNASE6 CMC1 COL24A1 FCER1G LAS1L ALOX12 PLXDC2 ILKAP TMEM39A BLOC1S6 DAP SDC4 EGLN3 CXCR2 EIF3CL ANKRD9 RBX1 UBE2D1 CCDC167 SCCPDH RNF135 TFB1M CALM3 CXCL16 RABAC1 TREML1 IL6ST SOCS1 MIMS2 ATP8A1 GPR174 SP4 NDUFB10 TMPPE TEAD4 LILRA6 TOP6BL TOMM70 H2AC18 RAB33B TFIP11 ASCL2 BLMH NBAS LEPR CXCR1 CCDC125 TMBIM1 NT5M CCL3 MAOB MYLK SORT1 COQ10B TOR1A VEGFC ALDH5A1 ARHGEF11 TSC22D1 GOLGA8O GADD45B CD69 HLA-B IGF1R DCAKD BARD1 NOSIP NIBAN3 GEMIN8 ADCY7 IGIP PRDX1 SUGP2 H3C11 TCAF1 PELO USP6NL CD244 XTBD1 MASTL CPNE5 TENT5C ASAP2 CKLF HELZ2 PRPSAP1 DBI PCYT1B C1GALT1 KCND3 PRKAR1A DTWD2 FERMT3 TRIM58 RAPGEF5 H2BC21 CA2 CD58 TYW2 H2BC11 TMEM63A PCGF6 NCOA4 NFAM1 BOD1 CD300A MOB1B TSLIG3B LRBA ETFDH FTSJ1 STOM TSR1 UBE2S TTLL5 RHOBTB3 PDCD5 FBXL4 USP9Y GYPB XYLT1 ATP11A H2BC18 GNL3 MPP1 AKAP5 MAP4K3 CCDC71 NAA35 PRPF19 SUSD1 TXK KIF27 DGKG ZNF485 GPR160 QNG1 SERINC3 CMPK1 RPL15 TLE1 ABO FAXDC2 SNAPC5 EFHC2 TMLHE TPP1 TAMALIN LSR NDUFC1 TFEC RARS1 THEMIS PLA2G4A AGK RAB30 DEAF1 TUBB1 MAN2A2 MAP3K7CL OXSM ARL15 ACTL6A MRPL36 TTC27 TCF19 RNASEK KLRC2 FCGR2A GABPB2 MAP1A HEMGN DORIP1 NDUFA12 CSF1R CST3 LCK MAP3K5 METTL25 SHISAL2A STAMBPL1 FGFBP2 HECTD4 PIGW NPTN GTF3A FKBP3 PRDM1 IL32 KANSL1L ECE1 GNE USP53 H3C12 BRIX1 ZNF253 OASL LAMC1 DENND2D NFAT5 RRP36 ACRBP XK MEOX2 ING2 HSBP1L1 NCBP2L TAF12 GPATCH1 SDHAF3 RAE1 VMA12 R3HCC1 ZNF483 S1PR5 NFE2 RPL30 ARF3 DBP IFITM1 SERPINE1 NACA2 CYB5R3 MLH3 CISD3 RPAP1 PVALB POMT1 HLCS LAMP2 GPN3 THBS1 ZNF532 INTS2 SPINT2 CUEDC2 APOH SRC YIPF3 NOM1 HCAR3 MAFF BEND2 RPLP1 TMEM71 CXCL3 PITPNM1 H1-1 ZNF302 H2BC14 ARPC4 CLEC1B HMGB1 RAB6B RPRD1B UIMC1 HOXB7 ZRANB2 IFT52 TYW1 EXOSC2 PPRC1 SQLE DBN1 REXO5 FECH TSC22D3 KCNK6 HTATSF1 CD3E C1QBP PKM RHNO1 SLC10A3 COMMD6 BCAP29 IL2RB TXNDC9 SLCO4C1 NRGN SDF2L1 AGFG2 CORO1C CLCN4 NCKAP1 PTPN12 NDUFAF4 SAMD1 GP6 B2M TMEM229B HINFP CD27 GSKIP MBNL1 ARHGAP21 RNPEP LTBP1 PLVAP CMIP VDR TMEM219 MAFG MAP1LC3B S100A4 PSMA5 NUDT19 TSPAN9 OST4 PRKG1 VNN1 TIMM13 BET1 BCAM MEIS1 THEM4 UBL4A GBP3 GNLY FOLR3 MRPL12 H1-5 TXN2 LDHB MGAT2 FEZ1 UBA7 CPEB2 NUCB1 NEURL1 PDZK1IP1 REEP3 DNAJC16 NBEAL2 EBP CTSA DNAJA3 RBPMS2 PYCR2 BNC2 AVPR1A FTH1 FMO5 PTPRS CHAC2 EGF SLX4 GMCL1 GRHL1 ANKRD42 PREB PEX19 GSE1 ZER1 PAFAH2 ZNF646 TRIM40 B3GLCT PAX5 PRKCZ BRD3 MOSPD2 GNG2 C13orf46 VEGFB MSC MORC1 GINS1 RUNX1 MYL9 TBL3 AIP SLC4A7 ZFP3 RANBP9 TIMP1 PSTPIP2 PCNP MTMR12 ITGB5 FGGY CLP1 PSAT1 IFRD1 LNX1 ALDH18A1 GLRX GRAP RPL18A TNFRSF4 PNKD THYN1 IDNK POP1 APBA2 PYGB MBNL2 RCOR3 PPP3CC ACOT9 SETSIP CRADD RAB27B RPS18 APLF RNF24 NASP ARFRP1 H2BC17 THG1L SRA1 DDX19B IL18R1 BTBD10 PPP5C ABL2 LPP SRFBP1 APOBEC3D FN3K HPSE MAX PTPA PRKCA CENPT LDLRAP1 GTF3C4 CLEC2L MIX23 USP13 CCDC175 CEP290 TXNL4A RPL27 GPR18 RPL22L1 C6orf89 UQCC3 LMNA HLA-C SRGN CFAP161 DDX3Y AIMP1 KLHL24 DGAT1 SLC5A6 GP5 CD52 GZMM TMEM156 CNN1 TMEM167A NT5C3A SLC6A16 TMEM158 KCTD2 RINL TTC9C WASF3 ICE1 CDK2AP2 EIF1AD TFPI MTERF2 ANXA2R CALU C8orf88 SNN ACTR1B LDAF1 LIN54 LAMTOR5 CARD19 DOCK5 FNDC3B MIEN1 TFF3 P2RX1 GIPC2 HSPA1A PSMC3 PDLIM7 VRK3 ASB8 STAP1 ZNF140 CDKN2D GNA14 PLAUR MGLL NXF3 THSD1 METTL15 ASL HINT1 GFI1 CARD11 SIRT3 CCDC9B SMIM10 TLN1 LRRC8D ARL8B NABP2 KLHDC1 LOXL3 RBM45 PBLD PIK3CB WDR44 GTF2F1 UQCR10 FRMD4B MRPL28 PARVB ALS2 POLB ZNF616 ZNF184 PTPN18 CHCHD1 ANO6 ECD MRPL23 E4F1 PSMA7 PPM1N INSIG1 ZNF473 CETP ZSWIM4 KDM4B SZT2 TMEM238 TMED7 ATP23 LIPA ZNF385D NBPF3 ZBTB17 STN1 ARHGAP32 COX19 IFT54 PLCD1 ZNF561 CCDC92 YJU2 GMPR MISP3 HBQ1 WDFY4 TPM1 DNAJC19 MTMR10 C1orf198 ACADS CRACD PPM1L ACVR1 BEX5 RFNG RNF185 KLRD1 VCF2 ZNF613 OPHN1 ZNF830 ZSCAN2 KIF3C HGD BCL2L1 HBA2 CHD9 DAG1 UBASH3A TTC33 PLEC DNM3 SLC35D2 EPHB4 SPOCD1 FAHD1 FSTL1 APOBEC3G TMEM126A H1-4 MGAT4B GAS2L1 AMER1 EDF1 ATP2C1 TMEM185A ZNF879 RAD23A CTNS SAMM50 NRIP1 FBXO32 SMOX ARHGEF12 TTC7B TRAPPC1 FXYD5 GNPTAB TTC39C PRR16 LIPH LPIN1 LGALS12 PRKAR2B YWHAE CLU PQBP1 ERBB2 CCDC47 WDR26 USP31 VPS13A DTHD1 MTURN PTGS2 SLC75A1 BEX2 RRAGD ZNF263 PIK3C3 TTC39B ATG4C NECTIN2 CDHR2 MIOS SUCNR1 MTPN EXOSC9 DBR1 PIH1D1 NPRL3 MT2A AIRIM HOMER2 DYNLRB1 SIAE DYNC2I1 SRGAP2C ASNSD1 ANAPC15 CKS2 AKTIP FARSB H1-3 FCSK BBLN TMEM18 NCAPH2 MBTPS1 GOLGA5 GMNN PET100 ATL1 MED8 PDE5A GOLM1 TGFB1I1 PMM1 ANXA2 MCUR1 ACAT2 TCEA3 MYH9 HSDL1 SH3BGRL2 MAGOH ABAT DMAC2 C19orf38 RAB13 PCK2 PDCD2L PSAP XCL2 SLC9A1 MYEOV RAP2A C19orf53 FLNA ZNF639 KIF11 KEL CLIC4 CMTM5 DOK6 TTC22 BCL7C CASZ1 P2RY12 PCP2 PCGF5 CNST SCFD2 CCDC124 TNFSF14 H2AZ1 SNRPB2 MBOAT2 CXCL1 ARHGEF37 C1orf216 UFC1 INAFM2 BTG3 CD82 PKHD1L1 RWDD2B UBL7 C1QC ABTB3 PSTPIP1 MRPL9 GDI1 G0S2 ITGB1 CDT1 FASLG MITF CYBA MFSD2B PDCD10 PGD ZFAND3 ARL6IP5 CWC15 BTN2A1 ZNF439 RUFY1 DNAH14 LENG1 FAM81B MAST4 IGF2BP2 MAGED1 SUPT3H EFCAB13 ALB TRAM1 EFNB1 PTPRJ MRPS6 ODC1 GFI1B RAB37 RPL37 EHD3 FIS1 GNG11 BCR EEF1AKMT1 ZNF512 H3C10 WHR1 EGFL7 EPRS1 URGCP SPX LPXN RBP5 CD7 B4GALT1 SIGLEC9 PPIL3 LHFPL2 AGPAT1 EIF4G3 GP9 BHLHE40 DERA NSMCE4A FASN YIPF6 CDC26 GLIPR2 SLC44A1 THAP4 CLEC4C NLK PSMA3 PNPLA4 ITLN1 INIP TBXA2R BCAP31 DAPP1 ZBTB2 NPM3 ELOVL7 CBFA2T3 CAMLG PBX1 CRTAM SEC14L5 BRMS1 UROD BATF GUCY1B1 PUF60 PPP1R14B GCSAML RAB11A KIFC3 KANSL2 PROS1 CD84 STAT4 SEC61B DAAM1 GZMB SNX24 C6orf136 EMC3 STON2 GALNT10 ADNP2 MCTP2 RABGAP1L H2BC9 DDA1 ZNF428 ITGA6 ZNF44 H2AC12 FAH IARS1 KLRB1 DPY30 STMP1 SCIMP PLA2G12A MAL SELENOK HBB TTYH3 VIL1 ALG10 CDIP1 ITGB3 PDE3A FANCB RGS6 CD151 TSPAN18 ANTXR2 MZT2A LAX1 CXCL8 IRS1 MMD SLC8A3 ADGRE3 ZNF32 TSR3 DEPDC1B FPR1 YTHDF1 MRPL22 CCL4 ATP2A3 ZNF420 DMTN TRIR NEXN SSR4 NCK2 RGS18 MSANTD3 GADD45GIP1 DSE RPF1 CCL5 GABARAPL2 STIM1 SMIM5 CCPG1 RAB32 PPM1A MRTO4 CAVIN2 HOPX VCL PPBP CMTM6 PTGS1 CHST11 TMEM184B ARMCX3 IAH1 SYTL2 PANX1 NUP85 ITGA2B NCKIPSD EIF2AK1 UBA5 NDC1 WDPCP PHACTR3 CD247 FCRL2 EIF2B1 C12orf76 OAF GATA2 CDKN1A RDH11 UNC93B1 CABP5 SPPL3 DIS3L PRTFDC1 SPON2 MED12L CTIF OR2W3 TANGO6 ENOPH1 MICU2 SIRT5 HS2ST1 SPINDOC SELENON XPNPEP1 RCC1L PPP3R1 PRR7 ATP6V0A1 ENKUR NOP16 RTN4 TAGLN2 ANKRA2 TES BUD13 F2R GPD2 PARD3 CDS2 ZNF143 SLC6A4 MOB3B PECAM1 PTCRA DHRS7 DHCR7 MRPL54 TRIB3 FRMD3 SGCB TRPS1 RGS10 NDUFS6 CD40 ANKEF1 CXCL5 DENND2C MRPL52 ZFAND4 PLCH1 RPS19 SLC45A4 SOX13 METTL18 TPST2 TRAPPC3 NCAPG2 WHAMM CFL2 ANKRD26 CIITA F2RL3 HACD4 GLT1D1 TRMT61A CCDC138 SEC61G SLFN13 SSX2IP CYBRD1 H1-2 LGALSL RPUSD4 YBX1 TGFB1 ANGPT1 SYTL4 SEMA4D SELENOT PCSK6 LRP12 MRPL58 H3C3 TRIB1 CREG1 ABI2 PDE4D KLRC4-KLRK1 CD9 SETMAR JAKMIP2 PRMT3 VDAC3 TSPAN33 CCL4L2 PF4V1 CD36 ZKSCAN4 HSPE1 DMXL2 F13A1 BLTP3A SMIM30 STARD3NL BDH2 SAT1 TUBA4A PEAR1 KIAA0513 RPL23 MAP2K3 SLC44A2 ZNF480 BEST1 SLA2 EAPP MAIP1 KIF21A CLEC14A SMKR1 ATP9A YWHAZ SLC7A1 ZNF700 MESD FER RSU1 BTN2A2 ITM2B DYNC1I1 TWSG1 BCL3 FNBP1L ANXA3 CERS2 ZNF593 CMTM3 ATP5ME ELP3 EMG1 PHKB CD109 ARPC5L BFSP1 UMPS KATNA1 DAPK3 H2AC20 SIAH2 BRCC3 RTL10 SAV1 UTP20 CCM2L PNPLA2 TMEM140 SLC40A1 RBM12B NELFE BLM CTDSPL SPIC NDUFAF2 SCMH1 GNAQ ABCC3 DPYD AIG1 VEPH1 STOML2 COL6A2 P2RY1 TTC38 ILK TST PRUNE1 RAP1B MTFR1L CLCN3 TAL1 ZNF367 RPN1 SYNM CDC123 PADI4 NFU1 CD5L KLRC1 AMPD3 AKAP8 SRP54 DOHH ZNF514 ZNF586 SNX11 KCTD21 HIRIP3 ERH E2F3 HYAL3 ASAH1 HOXB6 RHBDD1 UQCRHL CSTB CHPT1 PABPC3 RBIS STAB1 TRAPPC3L
Column: Table_6.xlsx-Supplementary_Table_6-Supplementary_Table_6_DEGs_between_blood-derived_exosomes_of_healthy_controls_and_KIRC_patients_based_on_exoRBase_database
Caption: Click here for additional data file

Genes (1308): UBXN2B BLCAP AKT3 CASP5 MMD PMAIP1 MUL1 H2AC8 VPS16 PSAT1 IL33 RNF34 GLUD1 STAT6 BCL2L2 G6PD MBTPS2 PIEZO1 HMGB1 CX3CL1 RGS19 RPL8 RRAGC CHMP2B CLN3 NOD1 TUBA3D NCKAP1 TRIM34 ATG4C RETREG3 RARRES2 SPTLC1 SH3BP4 SIRT2 PTPN6 MEF2C SNX18 BAK1 SMPD1 TMEM150B CAMK2B RPS6KB2 SLC39A14 EIF2AK2 PIK3CB SESN2 DECR1 PEX6 MTMR3 VPS26B HDAC6 TNFRSF10B BIRC3 CASP9 TRIM46 PIK3C2A RRAGB TUBA4A BCL2L10 SENP1 SAT1 TRIM17 CHMP4B ATG14 BIRC7 IFNA17 BAX YTHDC2 KRAS ITGB4 PHF23 FURIN PGD PARP10 LIPT2 DAZAP1 TRIM5 CARS1 GRAMD1A NHLRC1 TMBIM4 MIB1 SRPX TAOK1 PARL SELENOI ATP2A2 SQLE ATG2A IKBKG EP300 VDR NCF2 VPS37A TAB2 ATP6V1B1 TSG101 TUBA3C SCD ALOX12B IL18 DNASE2 ASAH2 USP13 WDFY4 NPRL2 NFKBIA EHMT2 GSK3A SCFD1 MADD SBF2 MTCH1 PLK2 NCOA4 COPZ1 XKR4 PYCARD ENDOG STBD1 IFNA4 CREB3 IRF2 SCAF11 TIGAR GRIA3 RGS4 TLR3 BECN1 LZTS1 BRD3 STX12 ATP13A2 HIF1A PRNP CAPN1 TRIML1 WWTR1 GAPDH PLA2G4E FZD7 ATP6V1A TRIM13 PANX2 ABL1 GLS BRD2 FBXW7 CHMP4A NRAS KLF2 NOD2 PPARD TNFAIP3 DUOX2 ATP7B CRYZL2P-SEC16B FKBP1A BAP1 HELLS DNAJB1 WDR81 TRAF5 PDHB TUBA1A USP10 USP33 ACSL6 VEGFA PRDX1 AEBP2 CISD3 PTEN XKR7 PLIN2 PGAM5 CASP6 MAP3K7 ATM SERPINA1 SVIP CCR2 EEF1A2 CYLD ALB SNAP29 VCP HRK TPCN1 HTRA2 GADD45B USP36 STAT2 HAX1 PLCG1 PARP12 MAP1LC3B2 IFNA21 HNF4A SLC2A14 STMN1 STEAP3 MLKL GADD45G NBR1 SUV39H1 JAK1 XKR6 CTSS CHAC1 TOMM7 DNASE1L3 ABHD12 MTDH VTA1 NLRP2 MAP3K5 TUBA3E EEF1A1 HBA1 DAXX WASHC1 VPS4A TP63 IL3RA CTSW PANX1 FXN IFNA8 CALR TRIM8 PAQR3 CTSA PARP9 PIP4K2B TUBAL3 HMOX1 TRIML2 TP73 SLC2A8 UFL1 GSDMA ERBB2 ZC3H12A H2AC1 IFNAR2 BID HSPB1 ADAM23 ARSB FDFT1 APIP FAP CP ATP6V1E2 TXNIP JAK2 AIFM1 PIK3R4 EZH2 IL1A PIP4K2A MAPK8 MAPK8IP1 PARP6 CSE1L GABPB1 EEF2 ATP6V1G2 ATG7 TEX264 LMNB1 SNX7 LRBA MT3 USP35 C19orf12 CASP1 DDIT3 FTH1 PCBP2 DHX9 TYK2 TNFSF10 PROM2 ETV4 ZKSCAN3 CASP10 QSOX1 VPS18 NR5A2 PLEKHF1 TOR2A FUNDC2 LRP1 NFKB1 IL6 CBR1 PSEN1 GSDMC CPEB1 ATG4D SLC7A5 GSDMD WDR24 CALCOCO2 YWHAE GCG GLS2 SEC16B YY1AP1 HGF BAG1 ATP6V0E2 TBC1D25 CTSC NFS1 MPC1 FOXO3 RACK1 CXCL2 ENPP2 GRID2 TNFRSF1A ATG4B ECH1 WDR45 NLRP9 FKBP1B ATG9B ALOX15B PRKN RETREG1 ATG13 IREB2 ATP6V0D2 IFT88 ATG2B DAPK3 MOAP1 PLA2G6 TBK1 ALOXE3 MLST8 AGPS IRS1 STAT5B VPS36 TMBIM6 CTSV TUBE1 VPS13D PRKD1 DHODH RB1 ANGPTL7 BEX1 ZMPSTE24 NOX1 CECR2 CYBB ACER2 MAFG GLRX5 FANCD2 CD44 MCOLN1 MAP1LC3A TFRC TXN H2AB1 ATP6V1G1 ANXA7 MYCN EIF4G1 TMEM59 RFFL DAP TXNRD1 SCOC NOS2 TGFBR1 IFI16 CTSL TBC1D12 CAPG TRAPPC8 FTL SUPT5H RFPL1 GPAT4 XKR9 H2AC25 KIF20A PTK6 TRIM65 NQO1 IFNG TMEM74 BRD7 MDM2 RAB7B IFT20 EMC6 SAR1A PARP14 LIPT1 CPTP CAMK2G GZMA MAPK1 ATF2 SLC40A1 NDRG1 ZFYVE1 MYB RAF1 CDKN1B CASP12 SESN1 MAP2K7 OSBPL7 CS SNX14 GAA SAT2 NFE2L2 SLC2A1 ATP6V0B APAF1 SLC38A1 PHB2 ARL8B NOX3 INS RAB12 VPS37C GBA1 VAMP8 DRD5 MAPK3 CBS EIF2AK4 TFAP2C ATG12 FZD3 UVRAG CYB5R1 YAP1 MT1G DRD3 MTCL3 IFNA5 MTF1 TM9SF1 CTSO MAPKAP1 PEX14 ATF6 SYNPO2 TRIM68 CLEC16A KIF5B LAMP1 SPNS1 MTMR8 BMF PSAP ARNT TECPR1 UBQLN1 PRKAA1 BCL2L11 SIRT6 LIAS MTMR9 BIRC5 RRAS LRSAM1 PARK7 PEX10 NAMPT TRPC5 RRAS2 LACRT CXCR4 AKR1C2 GCLM VPS33A IL4 PPID MFSD8 DEPP1 GOT1 FYCO1 GSS BIK MAPK9 USP21 DAB2IP RAB33B SMG1 CALM1 CLU RAC1 BNIP1 PLIN4 ATP6V0E1 PEDS1 MAP1S DNM1L ATG4A ATP6V1E1 MAP1LC3C JMJD7-PLA2G4B CLTRN POR PRDX6 PPIA SRSF9 UBQLN4 YOD1 SLC2A3 ATP6V1C2 TNFRSF10A VPS41 NEDD4L KEAP1 NRG1 MTOR WDFY3 TRIM32 SNF8 RNF41 AKR1C1 BCL2L1 ARRDC3 GPER1 TP53 FNBP1L UBXN2A DNASE2B TCIRG1 SESN3 CISD1 TRAPPC4 VPS28 STX17 PINK1 PDHA1 STAM PLA2G4B ATG3 FUNDC1 DFFA MVB12A ARSA EPG5 H2AC17 NCOA3 NLRP3 USP30 MMP13 IL3 UBC ACBD5 EPM2A RELA H2AC16 PRKACA SMURF1 UBA5 STAT4 SMAD7 GALNT14 PEX3 CTSB SLC25A28 SIRT1 ELOVL5 IL10 LIFR RRM2 GPT2 BCL2L12 HK2 RAB19 CTSD PRKCA HUWE1 LURAP1L TECPR2 ATP6V0C TP53INP1 RRAGD DEDD2 LCE2C RNF185 SETD1B PPARA ELAPOR1 H2AC6 FAF1 GLUD2 IDH1 SLC31A1 H2AZ2 MAP2K1 MAGEA6 PDPK1 GSTM1 ALOX5 ATF3 TMSB4Y CAPNS1 EMC2 SIRT3 VPS25 JAK3 MAP3K14 ISCU H2AC18 MRAS NT5DC2 LPCAT3 SLC25A5 DRAM2 TTPA GSDME C9orf72 TRIM38 H2AX NNMT VPS13C ELAVL1 VPS35 FAS DAPL1 BCL2 CRYAB IFNGR1 RUFY4 BIRC6 FADS1 ITGA6 KAT5 MTCL2 IRF9 ACOT1 KDR SMG9 FOS FNDC5 ATG10 TRAF2 BMAL1 FOXO1 RAB23 CDK5R1 OSBPL9 ALOX12 MACROH2A1 ULK1 H2AC12 FAR1 KDM5A WAC SRXN1 AIFM3 JUN HSF1 UBXN6 EGLN2 RPTOR VPS26A CDCA3 CRADD NRBP2 DPP4 INTS2 NTRK1 TOLLIP CYCS RICTOR MARCHF5 AKT1 TRAF6 ERN1 ACSF2 NLRP1 ASNS CTSK BBC3 NLRC4 FBXO7 FABP4 SLC25A31 DDR2 TERT PRKCQ PJVK IFNA7 TRPM7 GPX4 CERS1 POLDIP2 HSPB8 ARF6 RAB39A SLC7A11 DIRAS3 FADS2 SNRNP70 TSC1 ACACA CIRBP CASP4 ATG5 HAVCR1 PARP8 AVEN HTR2B XKR5 CDO1 EIF4G2 GABARAP ITPR2 MAPK15 SEC22B SNX4 CCDC6 GPX2 HAMP SRC CGAS LIX1L MTM1 SP1 PTPN22 MID2 TRADD HAP1 IFNA16 AIM2 SLC1A5 TLK2 ARFIP2 SPTAN1 TFAP2A CHP1 TRAF1 CREB1 CIDEB SHARPIN H2AB2 NR4A1 PRKAR1A FBXL2 EXOC8 GFAP CIDEA NGB CEBPG ALDH3A2 KIF25 FEZ2 TFAM TIRAP GDF15 HSPA8 TMEM41B CHMP1B GLUL PEX2 POM121L12 VMP1 FADD AMBRA1 MICU1 MUC1 CHUK PTGIS RPS3 TBC1D14 STAM2 TF IFNA13 STK11 STUB1 TIMM9 BOK PIK3R2 WIPI2 PARP16 SPHK1 CDKN2A MGST1 PELP1 VTI1B ATP6V1D CHMP1A PLAA NRG2 DHRSX PTPN18 SPATA2 ITPR3 ACADSB ATP6V1H STING1 DAPK1 TMEM208 BAD IFNA2 AURKA PLSCR1 SLC25A46 PEX12 MFN2 NPC1 BRDT SREBF2 BAG3 NLRP6 FOXL2 PPP1R15A UFM1 CASP2 CDK5RAP3 EVA1A IL24 CIDEC IFNB1 SLC25A6 EIF2S1 LEPR SELENOS PRAP1 GZMB TUBA8 CTTN RHEB ATG16L2 ACSL3 CAMK2A NSFL1C MAP2K2 BECN2 TRIM6 KDM4A RIPK2 DRAM1 BNIP3 METTL14 ZFP36 PPP1R13L RIPK3 WDR6 S100A8 SLC25A4 MAPK10 KDM6B SUPT20H SLC39A8 FTMT SNX30 FOXK2 BCL2L14 ST13 CREB5 GABARAPL1 TGFB1 PIR PRF1 PRKACG VTI1A PCK2 CCL2 SLC1A4 DCAF7 MARK2 PIP4K2C LRRFIP1 SLC2A6 DRD4 MTMR4 IFNA6 RNF166 VAMP3 ADRB2 GOLGA2 HERC1 NKX2-3 AP4M1 IFNGR2 TICAM2 CASP7 PAK2 EXOC7 HSPA5 HRAS VLDLR FLCN ATP6V1C1 RNF213 IRS2 ABCC5 DDIT4 GJA1 TICAM1 GABARAPL2 RAB3GAP1 H2AC11 TP53INP2 H2AC21 ROCK1 MIOX GCSH ACTG1 EGFR IFNAR1 VPS37B GATA4 LAMP3 BCAS3 HERPUD1 CTSZ ERO1A FEZ1 HMGCR CHMP2A PCBP1 BRPF1 RAB5A GNAI3 LMNA RUBCN ABL2 PIK3C3 ACVR1C GCLC IGF1R LIX1 UBQLN2 PARP15 PTGS2 PTPN13 SNX5 VPS51 LARP1 CAMKK2 TGFBRAP1 RIPK1 GPSM1 TAFAZZIN MAP1LC3B ALOX15 HDDC3 SH3GLB1 PIK3CA FGF21 CAMK2D LGALS8 IFNA1 CHMP5 P4HB ELANE ANO6 PLA2G4C LONP1 LEP DBT EXOG AHCY PLA2G4D AR HGS STK24 ITGA3 RAB35 TYRO3 XKR8 KDM3B ATP5IF1 IL1B PIDD1 RNF31 DIABLO RNF152 IFNA14 XBP1 OXSR1 PARP3 GCH1 NGFR MYC STAT5A CHMP4C RPS6KB1 IFNA10 TOP2A MAPT NUPR1 NRBF2 SNCA IRF1 FOXK1 RNF5 NPRL3 PPP2CB TAB3 PARP2 CYP4F8 CDK5 DEPDC5 ATIC AKT2 PIK3R1 ULK2 RAB7A NGF USP11 CTSF PEA15 RAB1A RAB11A RBCK1 LIG3 ATP6V1B2 TRIM14 CLTC H2AC13 XIAP SEPTIN4 PYGM HIC1 ATF4 ACSL1 STAT3 ACSL5 LRRK2 H2AZ1 ACVR1B AUP1 NAF1 H2AC15 CRYBA1 AIFM2 ZFP69B AKR1C3 ADPRH IL10RA SLC39A7 ENO3 NOX5 H2AC19 FASLG TBC1D5 IKBKB CASP14 H2AC14 TMSB4X ULK3 WDR41 MCL1 SPATA18 SPTA1 NEDD4 PYGB EI24 RAB24 VPS37D PIK3R3 HDAC10 SPTLC2 DAPK2 TNF MLLT1 ADAMTS13 H2AC7 CASP3 TRIB2 EXOC4 LAMP2 TPCN2 RUBCNL TANK SLC16A1 ATP6V0A2 ATG9A MDM4 RAB1B EDEM1 ACTB H2AB3 IKBKE TP53AIP1 LYRM1 KLHL24 TUBA1B DCAF12 SMCR8 ZEB1 JDP2 EIF4EBP1 ITGB1 PIM2 KLHDC3 CAV1 DDRGK1 DFFB EIF2AK3 CD82 PHF21A COLEC11 DRD2 PHKG2 RAB39B PPP2CA DUOX1 SLC11A2 EEF2K SLC2A12 IRS4 DLD DICER1 CAPN2 VDAC1 DLC1 VAMP7 ATG101 MS4A15 CANX ZNF419 SOCS1 VDAC3 NLRP7 LMNB2 BRD4 ATP5MC3 SYT11 PLEKHM1 PRKACB PEBP1 NRG3 GADD45A RAB43 CHMP6 HTT STAT1 DNAJB9 HSD17B11 IGBP1 OPTN TSPO CD46 SNX6 ITPR1 RNF103-CHMP3 CISD2 PROK2 DCN PLK3 PRR5 SEC16A SNX32 H2AC4 RASIP1 HSP90AA1 UCHL1 IRGM RAB3GAP2 AMN S100A9 CFLAR RBMS1 PIKFYVE ZBP1 ILRUN HSP90AB1 MTCL1 CYGB ERCC4 PRKCD PYGL GPR137B TBC1D17 PRKAB1 GSDMB VPS11 PLA2G4F TFEB SPATA2L SNAPIN ABCC1 PARP1 ANXA1 CSF2RB VPS13A ATP6V0A1 TRIM26 CHMP7 AGPAT3 TUBA1C H2AJ BCL2A1 CDKN1A SOX2 OTUB1 FH MAPK14 DLAT PAFAH1B2 BCAT2 APOL1 SLC3A2 RRAGA PDSS2 RALB KLHL3 AKT1S1 VPS39 RB1CC1 LCN2 CAPN10 NOX4 MEFV TNFRSF1B KDM5C TRIM27 CD84 TRIB3 FZD5 ERN2 ACO1 CASP8 VDAC2 ACIN1 FDX1 FIS1 PML PARP11 ATG16L1 CDH1 DNAJB6 CSNK2A2 IRF8 PDK4 KAT8 ATP6V0D1 MET DLST IDH2 TREM2 H2AC20 NF2 BIRC2 CHMP3 HSBP1 VPS4B CA9 GSTZ1 ACSL4 DEPTOR GRID1 CDC37 WIPI1 TSC2 ATP7A ADIPOQ KLHL22 DUSP1 PACS2 TUSC1 PIK3CD UFC1 RMC1 MAGEA3 HDAC1 TP53BP2 ADRA1A PRKAA2 PARP4 TLR4 HCAR1 ORMDL3 NAIP TRIM22 RAB8A RIMOC1 GSK3B MTMR14 SREBF1 TSC22D3 SQSTM1 TRIM21 WDR45B GPR137 CDC25A SIAH2 EXOC1 BNIP3L PLA2G4A MACROH2A2 GOPC CTSH TMEM39A
Column: Table_1.xlsx-Sheet1-Supplementary_Table_1_Summary_of_cell_death-related_genes_CDRGs_in_the_presented_study
Caption: were only obtained from published literature (18). Details of the CDRGs are listed in **Supplementary Table S1**  Click here for additional data file

Paper: PMC10154557
